Paper: PMC6288489
Source: Rummagene, which extracts columns of genes from supplementary tables. Genes are given as human symbols even where the study used another organism, and not in the table's order.

Column: Data_Sheet_1.docx-0-EnsemblGeneID
Caption: detected in the P6 eMSCs (NCBI account). There were 1206 DEGs (609 upregulated/Supplementary Table **S1**)  Click here for additional data file
Genes (522): TWIST2 SLC27A2 PLAAT4 ABI3BP JUNB CDC25B ADRA2A PGF KCNQ3 NOD1 MBP OXER1 TINAGL1 NECAB1 NTSR1 PON3 SCARA5 BATF2 CLXN DHRS9 IFIT2 CXCL3 MATN2 TLR3 SDC4 ADAMTSL4 IRAK3 TPTE2 ANKRD33B PTX3 CAVIN2 EBI3 ADCY4 SMAD3 EPHX2 MYL3 FMO2 TFPI2 TRMT9B PRSS3 TNFRSF1B ADGRG6 DPYD MT1E TRIM7 STAR NDP C3 PLK2 ADAMTSL3 EPB41L4A LLGL2 PCBP3 OSR1 HAAO PNCK GIPC3 PLAAT3 CMBL TGFBR3 SMIM5 SAMD13 TRANK1 IL15 CAMK1G ADRA1D FJX1 DMKN NFKBIA PPARGC1A ARHGAP6 AVPI1 INSRR VWA1 PTPRN2 TRIM9 RIPOR2 CTSL WDR86 MASP1 CDH13 ADARB1 GPBAR1 MBNL3 CFD ADORA2B CLMB MOB3B ST8SIA1 ARMH1 HYAL1 PDE3B STMN3 ENOSF1 TMTC1 EYA4 SP110 ATG16L2 RARRES1 CXCL2 CIDEB FMO3 SCN5A DOCK8 SLC10A6 VWA7 ADRA2C PPM1J GPAT3 SCN1B ITGB8 TMEM200B FCGR2A ADIRF NRG1 COLEC12 ABCA6 BDKRB1 AKR1C3 KCTD12 HCN2 IL18BP STUM SCN11A ZNF467 CRABP2 SUSD3 TNFRSF21 IL33 CABLES1 BMPER CLIC2 NR0B1 FAM124A ENPEP MEI1 S100A6 IFIT1 PLCL2 PTGS2 FBLN7 ASPA C1orf21 HHEX TMEM54 HDAC9 GRTP1 KCNC4 TNFAIP3 HS6ST1 JAK3 SEPTIN4 ARRDC2 NAV2 CSF1 IL6ST FAIM2 TMEM100 GGTA1 ADAP1 OAS1 SOD3 ACVRL1 SOCS3 ROR2 SMIM10 NFIB ANO3 TP63 EMCN CCDC178 LAMB3 CD1D IGFBP2 CPA6 CRYBG1 SECTM1 CLDN5 PLEKHA6 EBF1 STX11 SLC37A2 IL1R1 NPR1 SLIT2 IFI6 VAMP5 SERPINB6 ST8SIA4 RRAGD RAC2 EFEMP1 SLC35G2 CRISPLD2 SLC24A3 LAMA4 DDO ETV7 RASL11A AGFG2 FBLN2 SLC6A15 ARHGAP44 FMNL1 BAALC CCRL2 IL15RA EPAS1 FOXP2 RAB27B KCNS2 PLPP3 DHRS13 EFHB ABTB3 PRRX2 RASGRP2 ACYP1 OAF PLA2G4A CLUL1 OSR2 STOM STEAP3 EVA1C BICDL1 ZFP36 CYP11A1 TFAP2C CXCL16 TMEM132B RGS22 PNMA3 APOB DLGAP1 AP3B2 IGFBP6 GUCY1B1 KLK1 SLC43A3 MANEAL LAG3 SH3TC2 CLEC3B PARM1 JAG1 BDKRB2 MAP1LC3C IFITM2 SLC18A2 THRB MYBPH APOL1 LCK EMILIN2 HPSE RIMS2 KLF4 FAM20A S100A3 NDNF TEX15 EFNB2 FLRT3 PTPRU CYP3A5 HIF3A PIP5KL1 CLDN7 FGF13 ANKEF1 HSD17B8 ACSL5 GUCY1A1 EBF4 DAB1 AOX1 FGFR3 EFNA5 LY6E HNMT LY75 PHYHIP IGSF10 SNAP25 SIGIRR B3GALT4 CHGB CBX7 SOCS1 SDK1 NKX3-1 MSX2 WT1 TWIST1 FAM149A CCL8 CA12 VMO1 ATP8B4 MOCOS TTC39A LIFR KREMEN1 ARHGAP20 SAV1 TGFBR3L ANK1 CEBPD HRH1 ADAP2 GRB7 PLXNC1 HSPA12B C1orf226 SPIRE2 EBF3 SHISAL1 PTPRH ID3 PLXND1 METTL27 C2 CLDN23 ACE HSD11B1 PRELP ARHGAP15 C1QL1 RERG FBLN1 EGFLAM APOBEC3H CIMAP1B MCF2L2 MAP3K5 TNK1 CSGALNACT1 CDHR3 EPHA6 HAND2 ISG20 RARB NAMPT IGFBP1 SORL1 MELTF MILR1 LY6K CABCOCO1 FAM89A MCUB WNT2B DPP4 SYNPO TRPC4 BHLHE41 APOL3 CD40 PIM3 RSPO1 VNN2 IFI44L TACSTD2 NIM1K GCH1 VIT IFITM1 RILPL2 CD83 DKK1 C1orf167 FMOD HAPLN1 AQP3 CSF3 NIPAL2 KLF15 PBX4 ABCA8 BIRC7 STAC HMSD CEMIP KYNU MAPK10 CYGB PLD1 TNFAIP2 GRP MACC1 TMEM91 CFB TPPP3 NYAP1 PAQR5 FGF20 SOAT2 KLHL13 PYGM CSF3R IL6R ID4 SPTLC3 SELL CMPK2 MAN1C1 SNCA SLC7A14 LXN NFIL3 RGL3 ADAMTS19 MMP28 APOD ANO4 C1R CHRD LPAR3 FAM162B CX3CL1 GCK CCDC71L PPP1R3G SLC39A8 FYB1 GATA6 XPNPEP2 STAT5A HGF CCDC184 HLA-DPA1 UBA7 VCAM1 CFAP52 ADAM33 BEST1 LGI4 TNXB MRGPRF SYNE3 CDC42EP4 SCIN CDK18 CLDND2 RAB20 PPARG FAM110B PTCH2 G0S2 TNFSF13B SNCG PAPLN RAB3D PTGES ITGB4 CD38 PTH1R OVCH1 SQOR NTRK1 PCED1A ADGRB3 CD14 SLC6A12 SFRP1 MCOLN2 CLCN1 GNG11 SPON1 HSPB6 CFI TMEM51 NR1H3 VSIR ASIC1 XCR1 RPLP1 STARD8 ADRA1B GGT5 NPAS3 S100A4 AK4 CCN3 ADH1C COL6A6 DAPK2 CEACAM1 MAMLD1 TFPI TMEM150C PLAC9 PNMA2 SUCNR1 PLAT CD36 CYP7B1 PLXNA4 BEAN1 ADH1B UNC13D MAPT ADHFE1 DTWD1 CBLN3 GAS7 ALDH1A1 ICAM4 HSPA2 SLC16A14 ENPP2 TSPOAP1 FOXF2 ADAMTSL1 CKB RNF183 TNS2 FGF7 IFITM3 SLC25A27 RFX8

Column: Data_Sheet_1.docx-0-Gene
Caption: detected in the P6 eMSCs (NCBI account). There were 1206 DEGs (609 upregulated/Supplementary Table **S1**)  Click here for additional data file
Genes (522): STAR PTPRH APOL1 NFIB WDR86 ADCY4 PNMA2 TRPC4 ANKRD33B CLDN7 PBX4 MT1E METTL27 FOXF2 PCED1A SLC25A27 SAMD13 RARRES1 PIP5KL1 MEI1 CEMIP PGF LAMB3 MELTF SNCG EFNA5 ABCA6 MYBPH KLHL13 CD36 TMEM150C ADAP1 APOD CFI PRELP CXCL3 SERPINB6 SDK1 SNAP25 EBF1 NAV2 CMBL PLAT SECTM1 CX3CL1 KLF4 C1orf167 CHRD AK4 RNF183 S100A4 CDC25B NPAS3 CFAP52 TFPI MCUB SHISAL1 ADORA2B TFPI2 NDNF HPSE FJX1 PDE3B MAMLD1 LPAR3 OAS1 ADARB1 PYGM ARHGAP20 GRP GRB7 FMO3 RARB TNFAIP2 HMSD RFX8 SPIRE2 TWIST1 COLEC12 HHEX CIDEB SOCS3 FAM20A ENPP2 CSGALNACT1 FGFR3 AOX1 AGFG2 ROR2 TTC39A PPP1R3G CLDN5 CD38 CD83 CYGB ACYP1 SLC6A12 HGF PLCL2 TGFBR3L TNFAIP3 APOBEC3H MAN1C1 CDK18 EGFLAM MILR1 PRSS3 PAPLN IFIT2 MOB3B ITGB8 HAPLN1 HDAC9 ADRA1B CTSL OSR2 BMPER EFEMP1 HLA-DPA1 DOCK8 SDC4 KCNS2 CFB IFI6 UNC13D DTWD1 HCN2 MCOLN2 NKX3-1 SMIM5 RAC2 CLIC2 FBLN1 ACVRL1 FCGR2A OXER1 GUCY1A1 HSD11B1 CLDN23 SH3TC2 ADH1B RSPO1 TRANK1 C1QL1 ABI3BP CXCL16 CYP11A1 EMCN PON3 IGFBP2 PPARG ID3 ADAMTSL4 SFRP1 TSPOAP1 ST8SIA1 CCDC71L C3 SMIM10 LGI4 CAMK1G CABLES1 NIPAL2 AQP3 VSIR NTRK1 C1orf21 CHGB FBLN2 PLA2G4A CD40 PLEKHA6 EPAS1 NR0B1 PTCH2 CRABP2 DMKN ADAM33 XPNPEP2 ABCA8 MSX2 TEX15 TLR3 LIFR SLC43A3 EYA4 RASL11A IL33 OSR1 ICAM4 GATA6 FAM149A GUCY1B1 CDHR3 MMP28 MYL3 PLD1 KLF15 TWIST2 SLC37A2 APOB SYNE3 SOD3 BEST1 KCNC4 PTPRU ARHGAP44 TRIM7 DLGAP1 SOCS1 ST8SIA4 SORL1 SLC10A6 PRRX2 BIRC7 BATF2 IL15RA CLDND2 LY6E JAG1 ADAP2 DKK1 PLXND1 OVCH1 MAPT DPYD WNT2B ABTB3 ANKEF1 ZFP36 NPR1 ARMH1 GGT5 CSF1 CSF3R JUNB PPM1J IL15 B3GALT4 TMEM51 MBNL3 TMEM100 TPPP3 SLC27A2 MANEAL IFITM2 IGFBP6 OAF CMPK2 KLK1 CDH13 RPLP1 TFAP2C SELL PTX3 IFITM3 KCNQ3 VMO1 GCH1 HSPB6 MACC1 S100A6 IRAK3 FMOD CAVIN2 DHRS9 ANK1 ALDH1A1 STAT5A AKR1C3 KCTD12 SNCA FMNL1 HNMT TP63 C1orf226 VWA7 ANO4 SLC24A3 EFHB CIMAP1B MAP1LC3C TNFRSF21 SOD2 ASPA SOAT2 ENOSF1 SP110 PIM3 ASIC1 VNN2 FGF20 CEACAM1 SQOR CXCL2 C1R TMEM132B CBLN3 CYP7B1 LY75 HAND2 TRIM9 ADRA1D FAIM2 TACSTD2 SCIN NFIL3 XCR1 FOXP2 IFIT1 CA12 FAM124A RAB27B STX11 RGL3 EMILIN2 SIGIRR SLIT2 TMTC1 GPBAR1 NYAP1 TNFSF13B GGTA1 GPAT3 CCL8 SCARA5 VAMP5 RRAGD HYAL1 CLXN FAM110B NAMPT ADAMTSL3 RILPL2 LLGL2 CKB CD1D BEAN1 MOCOS RAB3D COL6A6 CRISPLD2 ATP8B4 CBX7 TNXB THRB NR1H3 FAM89A SCN5A TMEM54 TMEM200B ANO3 EPHA6 ISG20 ADAMTS19 IGFBP1 MAP3K5 FGF7 BICDL1 RIPOR2 STARD8 PAQR5 MASP1 TPTE2 SYNPO SMAD3 IGSF10 SEPTIN4 FBLN7 CCDC178 PLAC9 TNK1 ETV7 TINAGL1 SLC7A14 STOM SLC39A8 TMEM91 SCN1B PLXNA4 PTH1R VWA1 ADH1C CEBPD CFD DDO IGSF9B GRTP1 WT1 DPP4 STMN3 SCN11A DAPK2 MBP SUSD3 RIMS2 IL6R PPARGC1A GIPC3 TRMT9B CLCN1 IL1R1 BDKRB2 NECAB1 BDKRB1 STUM HSPA2 ADRA2C SLC35G2 SPTLC3 HS6ST1 SLC18A2 CLEC3B JAK3 SAV1 VCAM1 ARHGAP6 CLMB PLAAT4 PCBP3 EVA1C NFKBIA CD14 ACE ZNF467 PTGES TNS2 LCK CABCOCO1 INSRR IFITM1 FLRT3 EBF4 LY6K SPON1 PNMA3 FMO2 PTGS2 AP3B2 KREMEN1 FAM162B STAC PTPRN2 G0S2 AVPI1 HSD17B8 ENPEP S100A3 TGFBR3 GCK EBI3 UBA7 CYP3A5 ARHGAP15 GAS7 ID4 CDC42EP4 ADHFE1 DHRS13 NDP BHLHE41 RERG STEAP3 BAALC FGF13 DAB1 MRGPRF PARM1 ITGB4 SLC16A14 NIM1K EBF3 LXN LAMA4 ADIRF HSPA12B EPHX2 PLPP3 ADGRB3 ATG16L2 ARRDC2 NOD1 FYB1 SUCNR1 ADRA2A SLC6A15 ADGRG6 PLXNC1 IL6ST CCRL2 HAAO LAG3 EFNB2 CCDC184 IFI44L RGS22 PHYHIP TNFRSF1B RAB20 C2 GNG11 IL18BP PLAAT3 HRH1 NTSR1 CSF3 EPB41L4A CPA6 KYNU RASGRP2 CLUL1 ADAMTSL1 ACSL5 MAPK10 PLK2 PNCK VIT HIF3A MCF2L2 MATN2 APOL3 NRG1

Column: fcell-06-00164.nxml--Pro-Fibrotic_genes
Caption: this list of endometrial fibroblast-associated genes in eMSCs with our SUSD2+ eMSCs cultured in A8**3**  Comparison of fibroblast-related genes in our study to Barragan et al. (2016)GeneADCY2CLSTN2CD24DIO2FGF10HHIPIGF1IGF2LOXLRRC17MMP10WNT2WNT5AROBO2SFRP4SNCAIPSLC27A6PDPNPDGFCCALB2FGF9FANCLGJA1ITGBL1JAZF1LCP1LCMT1MUM1L1NT5EPAPPAPDGFDTMEM45AMFAP4DDX60LCMBLMMEFGF7
Genes (49): CTSL MMP10 MGP TNC NOX4 MMP9 TGFB2 CXCR4 ELN CXCL12 FBLN1 ITGB3 CAPN9 LRRC17 TGFB3 EDN1 VWA1 ITGB5 HGF LOX IL6 ITGA4 PDGFC CTSW PDGFB ACTA2 COL4A1 CRISPLD2 CDH2 COL4A2 THBS1 MMP2 FGF7 MMP15 CAPN6 SPP1 CCN2 ITGA1 GREM1 MMP3 COMP COL10A1 SERPINE1 COL1A1 FN1 COL11A1 CAPNS2 IGF2 CCL2

Column: fcell-06-00164.nxml--MSC_potency_markers
Genes (20): ARHGAP20 JAG1 CD79A CD34 TNFRSF21 EFEMP1 SOX2 CD44 NES SLIT2 HLA-DRB1 TWIST2 CD14 HLA-DRB5 FZD9 NGFR HLA-DRA CDH13 NANOG TWIST1

Column: fcell-06-00164.nxml--Unnamed_1
Genes (37): LOX DDX60L GJA1 LRRC17 CD24 FGF9 ADCY2 LCMT1 WNT5A CMBL DIO2 FANCL PDGFC CLSTN2 IGF2 CALB2 SLC27A6 FGF7 SNCAIP LCP1 ROBO2 HHIP PDPN MMP10 ITGBL1 PDGFD WNT2 TMEM45A IGF1 NT5E PAPPA FGF10 PWWP3B SFRP4 MME MFAP4 JAZF1
